Source: Rummagene, which extracts columns of genes from supplementary tables. Genes are given as human symbols even where the study used another organism, and not in the table's order.

Genes (23): ZDHHC15, ZDHHC16, ZDHHC18, ZDHHC23, ZDHHC14, ZDHHC5, ZDHHC11, ZDHHC20, ZDHHC7, ZDHHC19, ZDHHC17, ZDHHC24, ZDHHC12, ZDHHC13, ZDHHC9, ZDHHC2, ZDHHC21, ZDHHC22, ZDHHC6, ZDHHC1, ZDHHC8, ZDHHC3, ZDHHC4
Column: ADVS-10-2302130-s001.xlsx-Supplementary_table_2-Unnamed_1
Caption: Supporting Information  Click here for additional data file

Paper: PMC10558657
